Paper: PMC2668623
Source: Rummagene, which extracts columns of genes from supplementary tables. Genes are given as human symbols even where the study used another organism, and not in the table's order.

Column: 10495_2007_Article_88.nxml--Gene
Caption: expression levels by qPCR. The qPCR data correlated significantly with the microarray data (Table **1**)  Correlation between qPCR and microarray dataBAXcIAP2ARCCXCL9CCL4CCL18HLA-DRHLA-ATAP1
Genes (7): CCL4, TAP1, ARC, CXCL9, BAX, HLA-A, CCL18
